Gene lists read by software from the paper's tables and supplementary files (Rummagene). Names were converted to human gene symbols, whatever the organism studied; row order is not kept.

Genes (7): CXCL8, GAPDH, ICAM1, IL6, PECAM1, SELE, VCAM1
Column: fphar-13-992262.nxml--Gene
Caption: perform quantitative PCR analysis using Assay-on-Demand primer/probe sets (TaqMan gene expression, Thermo Fisher Scientific) (**Table 2**)  Primer/probe sets used for mRNA expression analysesGAPDHPECAM1SELEVCAM1ICAM1IL6CXCL8

Paper: PMC9750991
